Paper: PMC3990853
Gene lists read by software from the paper's tables and supplementary files (Rummagene). Names were converted to human gene symbols, whatever the organism studied; row order is not kept.

Column: nihms559592.pdf-2-Gene
Genes (7): ABCF3, ADNP, ADNP2, CCNC, PLAGL2, TMPO, TP53
